Gene lists read by software from the paper's tables and supplementary files (Rummagene). Names were converted to human gene symbols, whatever the organism studied; row order is not kept.

Genes (17): TNFAIP3, SOCS3, CXCL1, CXCL2, NFKBIA, JUNB, JUN, MAP2K3, LIF, CSF2, PTGS2, IL6, FOS, TNF, CXCL3, EDN1, CCL20
Column: CNS-30-e14483-s002.docx-4-Gene

Genes (2103): EGLN2, PPP1CA, CLTB, TIGD3, ARHGDIA, RFPL4A, UQCC2, BRAT1, H1-5, MXI1, PTAR1, PLEKHH1, TOR3A, RSF1, SACK1C, TPGS1, CHMP2A, C1QTNF9B, DCXR, RHPN1, SVBP, DARS1, TTC21B, HAUS7, MRPL14, RPL30, ZNF391, CXCR4, SLC52A2, CREG2, SAFB2, GAR1, PSMB1, MYL4, CLDN22, RPL19, ZGRF1, XRN1, TMEM25, C1orf122, CIB2, ANKRD36, RPS23, PHKG2, KIF15, ARL9, CYB561D2, MDH2, NAA38, ZNF33A, ID3, PINX1, SELENOW, MFAP2, PRCC, CDC20, REEP2, MRPS34, ZNF703, IMP4, TMEM222, HPS3, SIL1, PIK3R3, TPRN, DPF1, ANTKMT, SOX9, RPLP1, B3GAT3, DEFB103B, LSM1, NDUFAF8, S100A4, RRP12, SPEM2, MEP1B, PCSK1N, MAL, SAP18, ZNF616, ZNF181, ZNF787, GADD45B, TSPO, AKR1B1, PFDN5, KLHL9, BIRC3, HILPDA, LUC7L, FBLL1, TFPT, ATP5MF, SYCE1L, COTL1, DENND4C, CD99, GADD45G, PPP1R3C, CHURC1-FNTB, GAB2, IL4I1, C19orf18, YOD1, C6orf120, HNRNPAB, ZNF396, FSD1L, ANKRD26, CCDC15, GNG5, CA9, RILPL2, VPS28, PUF60, ZNF729, TAX1BP3, JPT1, RPL34, ELP6, SAMD9, ARPC4, LSM3, ASB2, AREG, MRPL53, RNPS1, RPS15A, PPCDC, PSMB7, EGFR, BCL2L10, PLEKHG3, RABEP2, RAB3GAP2, ARMC7, NDUFA11, TENT5B, DDX56, ANO8, CHMP4A, SIX2, ZNF197, SMCO4, ITCH, RELB, ZSCAN20, MNMIP1, POTEC, TNNC1, MAGOH, PFKFB4, RPL36, THOC6, RPS28, ZYX, PEAR1, MRPL41, SCN2A, CMTM4, HELZ, GCHFR, NPDC1, MCM8, ZNF34, FIS1, SSU72, TNF, SLC39A10, P2RY11, ZNF296, LKAAEAR1, TRAF4, COX8A, ENDOG, GMPPA, BAD, SLC3A2, CIAO2B, ARFRP1, IFI27, TIMM8B, BBS10, PDCL3, FKBP8, SRPRB, PSPN, METTL1, MDM4, NDUFA7, SERPINC1, EMC9, TGFBR1, TRIQK, HTD2, APOL1, CFL1, NOP53, CLEC2L, RPL22L1, APOE, FOLR1, PDCD5, ZNF736, WDR11, TMEM87B, RPL36AL, RPSA, APRT, DOHH, EDF1, AMPD1, RBM43, SH3PXD2A, GOLGA1, SLF2, SLC39A3, AEN, HINT2, CYSRT1, EIF4EBP1, TMEM31, STC2, CEP112, ILKAP, PER3, SLX1B, NFKBIA, CCDC106, A1BG, ARL3, TEX264, MRPS2, RPL35, STK11, RBM12B, WRN, TMPRSS12, RRS1, SCAMP1, MICOS10, STON1, SGF29, APOA1, DECR2, AK4, FDX2, CORT, LOX, TAF6L, SARNP, NDUFB8, MRPS28, GOLGA6L4, SNRPB, ETFB, SNF8, UCP3, DDX53, PTPRB, COPS6, MON1A, MARCHF1, RPP21, GFOD2, SURF1, POLR2I, TMEM54, NDUFV1, IGFBP6, TMOD2, PIK3CA, STBD1, PERM1, GPAA1, HK2, PSMA5, BLTP1, GDPGP1, MIDEAS, ARF5, TMSB15A, TNFRSF18, MAP10, ZACN, GCM1, DYNC2I1, CGB1, MTG1, UQCC4, WT1, LCOR, BFSP1, CLMB, ARMC5, POFUT4, MGA, RPS6, AK1, TIMM44, SDHAF2, BOLA2, NR4A1, CORO1A, U2AF1, MCTP2, POLD2, PLA2G15, TMEM179B, ATP5MC2, TRAPPC5, WFIKKN2, ZNF479, PRDX5, CAVIN3, TIMM10, GSTO1, TRAPPC2L, PFKFB3, SLC25A25, DDIT4, ATP5MC1, EBPL, GP1BB, AURKB, ZNF449, ZKSCAN1, SEC14L4, NPAS1, C15orf61, H1-0, PPP1R3F, TTC9B, UQCC3, ZNF676, RRP1, PYCR3, BAMBI, SPANXD, GPX1, MRPL57, CCDC134, FLNC, NDUFS7, CHRNA10, KCNK7, ARLN, CLDN6, MRPL36, ACER2, TUBA8, ELOF1, IL32, RPL9, RPL23, MRPL33, ZNF780A, ZMAT1, BBX, ZNF526, ABRAXAS1, PGAP4, HCFC1R1, RPL35A, MRPL11, ALKBH7, GNG11, ZMYM1, CGAS, ALG1, NCAPH2, ZNF428, COMMD6, GPR35, H3C4, SLFN5, HMOX1, MATK, BSCL2, BANF1, RBM42, ZFAND2B, SSR2, MRPL28, STX8, DUSP2, PLAGL1, TMEM47, KCTD11, ZSCAN30, BTF3, UQCRH, ACTC1, TMEM219, PDGFB, TNFRSF6B, RNASEH2C, TOMM7, PPP1R14B, USP28, RORA, GPBAR1, MRPS6, GAS2L3, DDIT3, CHCHD2, FRG2C, TMT1B, CFD, CRMP1, MMP17, RPS19BP1, P4HA1, PSMB6, PDE5A, TBC1D8, POLR3K, MAD2L1BP, GEM, EGR3, TMSB4X, TMED9, DGKH, RFXANK, MARCKSL1, FABP5, KHK, TBL3, UQCR10, MCRIP1, DIP2C, CCDC110, METRN, EXOSC6, OVCA2, VGF, NDUFAF2, TRIR, PABPC4L, GALK1, B3GAT2, TMEM208, H3C14, KMT2E, EGFL7, TXNDC17, FXN, C19orf53, LCAT, ZC3H12A, NOPCHAP1, ACTA1, CKS2, SGK1, FNDC3B, VPS13C, CARD9, RFPL4AL1, SLC2A12, N4BP2, UBALD2, ZNF358, ZNF808, N4BP2L1, KRT8, DUS3L, RBM4, FMN1, FBL, TMF1, ARPC1B, ZFC3H1, ITGAE, ECH1, EXOSC5, INSIG2, NDUFB9, KNTC1, DTYMK, PFKFB2, CCSAP, H2BC12, NELFE, OAZ3, SENP7, MLST8, MTX1, PSMG3, REX1BD, ATRX, WRAP53, FRG2, EPAS1, DEXI, STOX2, RPS17, NICOL1, MOBP, CTTNBP2NL, COQ4, ATP6V0B, TRMT1, DAD1, SMDT1, COMMD5, S100A1, THSD7A, ATP5IF1, RPS29, COX16, CCDC167, ITPA, PHC3, PAG1, MIF, UBE2L3, ATP9A, CXCR5, BOLA2B, CDC37, MRPL22, ZNF572, NFX1, MVB12A, BNIP1, C1orf116, NDUFAB1, CHRFAM7A, SFT2D3, EN2, SDF2L1, ANKRD39, RHBDD2, CENPV, ZBTB26, B3GNT5, ING1, OVGP1, ICAM5, YIF1B, ZC3H6, RNF207, CHCHD5, PTGES2, MRPS24, LSMEM1, IFI35, SAC3D1, PLAAT4, BHLHE40, KBTBD7, BICD1, MYL9, FIBP, RPS21, GCAT, WDR72, UBE2D4, VLDLR, CRABP2, MPV17L2, BRMS1, MCRIP2, CD81, PAN2, ACVR2B, GPATCH2L, ATF3, BRWD3, MCAT, NDUFB3, SNRNP70, CCDC12, FAM89B, NDRG1, SS18L2, LHX4, SLC33A2, SAMD9L, SNRPG, DNAJC13, IDI2, IFITM3, BORCS8, GFER, CCDC191, PPP1R36, YEATS2, PMF1-BGLAP, ETHE1, SLC66A2, FNDC10, PSMB4, HEXD, PDE4C, GUK1, GET4, ATG4B, EEF1D, ZNF610, RIMKLA, BLOC1S1, SSBP1, FOSL2, SCAI, RIMBP3C, GNGT2, KPTN, COXFA4L2, NDUFB6, HES6, SLX1A, S100A13, SURF2, RPL17, ACOT7, CEBPD, LILRA6, NUDT17, PSG6, BCL2L12, UXT, NDUFB2, RPL13A, TXN2, SELENOH, MSLN, HEATR5B, LGALS1, FAM43A, C19orf47, BNIP3L, SLC2A1, TP53RK, ARHGAP45, EIF3CL, SOD3, DND1, HBEGF, ATP5ME, STARD9, ATP6V1F, FEM1C, GINS2, CENPM, FAAP20, MPND, ARMC12, SAMD1, AKAP12, ZNF33B, TCAP, CD109, ELAVL3, ZFP3, SEMA4G, NKTR, SLC67A1, RPS12, DOCK5, PNISR, DNAAF9, KCTD17, KLF12, STAP2, LRRK2, RHOC, TMED8, SIK1, CENPC, ZNF860, FUT5, AP2S1, MRPL40, INTU, ECI1, FNDC7, PPFIA4, NDUFB7, ID2, IQGAP3, SEC61B, BNIP5, BTAF1, FUT3, ALKBH6, BRWD1, S100A2, ZNF681, MDP1, CCL20, CHCHD10, NME1, LAMTOR5, LRRN4CL, PAFAH1B3, RPS7, PSMB10, HOMER3, RHBDD3, DGCR6, COX6C, CHD9, COPRS, R3HCC1, GRIN2C, PRDX2, FES, UTP11, SPICE1, NDUFB1, RPL18A, HMOX2, PLAG1, GPATCH4, NDUFA3, ZNF701, KRT18, BAG1, INO80E, DHRS7B, POU2F2, CHLSN, PSMC3, PIK3IP1, RASSF4, TMUB1, FBXL15, CENPX, COX5A, SOCS1, NDUFA2, RPS16, SYTL2, SPI1, CEP152, NRN1, KRT10, IRF3, AGO4, ZNHIT1, CD52, KCNIP2, AMPD3, ZNF414, SLX9, UQCC5, NME3, DPM3, RARRES2, RPL18, RPL31, NEURL1B, MDFI, F12, RPL39, POMZP3, MRPL46, LAMTOR4, RFNG, CFAP47, ADM5, RPL6, MYDGF, PFDN6, S100A3, SRA1, CDC42EP1, HP, SNCG, DACT3, MUCL3, LSM4, ATP2B4, TMEM158, CRTAM, RNF181, NPC1L1, NSMCE1, CKLF, C19orf33, ARRDC3, LRRC3, GADD45A, TRMT61A, SEM1, PSMB5, GPX4, KANK1, HLA-B, NAA60, SIGIRR, CCS, FNBP1L, LNPK, ZKSCAN8, MRPL34, MZT2B, NTMT1, ZSCAN1, RABAC1, GLRX5, NBEAL1, ZBTB20, CCDC13, RPS3A, WDHD1, DNAJA1, ZNF93, CSRNP1, PSMC4, NAA10, TNNT1, DEFB103A, SRP19, PPP1R15A, UFL1, USE1, GABBR1, RANBP1, CCDC14, PRR19, ISOC2, FTL, UQCRQ, ENKD1, CDK11B, NUDT1, JRKL, TSR3, NDUFS4, LCN2, S100A5, TMEM217, LY6E, DNAJC25-GNG10, C16orf95, PRKAA2, NPPC, DDT, ATP5F1D, RPS25, CSKMT, PTRH2, ZNF221, CMTR2, PSENEN, VMA12, GPR146, CD14, STARD10, DUSP18, VPS72, FGD6, CITED4, MYL6, ZNF337, SCAMP3, NUPR1, IFT74, ZGLP1, TBC1D30, MRPL32, MAD2L2, NAPRT, VEGFA, POLK, ZNF519, CHCHD1, TRAPPC6A, MIIP, CST6, PLEKHJ1, RANGAP1, FAM174C, TCEA2, EMG1, MRPS17, ARFGEF3, HSPBP1, PJA2, ZNF845, CUBN, ADGRL3, MVD, QTRT1, TBC1D32, IQCN, UPK3B, PTOV1, PRR14L, CMC2, SSPN, COX7A2, PTTG1, SYCP2, SERF2, ITGAM, TRERF1, FOSB, PMF1, LMAN2, NANS, LGALS8, AKT1S1, MAF1, RASD1, COX7C, CARF, MT1X, FAM229B, EIF3G, RPL29, MRPL52, PRADC1, CCDC81, RASSF2, AURKAIP1, AKAP8L, CD2BP2, DCTPP1, CFAP65, ZNF107, CSNK2B, UBE2S, AGPAT2, TRIM56, PLEKHO1, NDUFS8, NUDC, DOCK11, NOP10, NDUFS5, ARL6IP4, RPL28, MYZAP, TSPAN11, PKIG, KLF8, PRPF39, MTHFR, COXFA4, NEXMIF, ALYREF, ISL1, LTN1, CYBA, EIF3K, ELF3, HSCB, IFT43, PRSS36, KCTD9, PCDHGA8, EIF6, CHAC1, ZDHHC24, DNPH1, ZNF765, ALKBH2, ANAPC11, ZBTB37, LRIG2, KLF6, DYNLL1, LY6G5C, PGP, NT5C, DICER1, CRYAB, EGLN3, S100A11, RANBP6, POLE4, DEMA1, SWT1, WTIP, TMEM258, PRELID1, SALL2, SLC25A1, SFN, NDUFS6, SMC5, CREBZF, RND1, SSBP4, UBE2J2, RPS19, IL17F, AKAP11, STC1, SELENOM, TIMM13, CSF3, CALY, ZNF470, TARBP2, ZNF514, ZNF112, C2orf72, GBE1, GPRASP1, AQP3, MYLK2, SMPD2, LYPLA2, RPL32, PLEKHA5, STOML1, BRI3, MRPS12, MAP2K2, VASN, TYMP, COX7B2, FGD4, CEP290, NRGN, PLCH1, ZNF280D, TXN, PPDPF, HHLA1, LAGE3, PPIA, RUFY2, DPP7, NUTF2, SLC1A1, CA12, KRT4, LYRM4, SPDEF, ZNF397, RAB5IF, HAPLN3, SLX4IP, COPS9, KIF20B, PARK7, FASTK, PIH1D1, ZMYND8, TMEM147, ENDOV, HLA-DOA, RPS14, HEG1, GVQW3, TTC24, MYO9A, CRYBG3, SLPI, TUBB2A, CEP250, BCL7B, AMT, AKR1C1, FXYD5, HINT1, CCDC28B, DHRS4, TMED1, UBB, CCDC137, FOXQ1, BCAS4, KDM4B, CAMK2N2, ZMYM3, CHD6, PCDHGA1, LRP1, RNF169, PSMA2, COX7B, TRPC1, NRTN, FOXJ1, MICOS13, SLC25A19, SEC16B, EGLN1, RPS3, CEP192, ZNF737, UBXN1, CILK1, ALPK1, FRG2B, FAM120C, SNRPE, LAMTOR2, GLRX2, WDR74, EMC10, COMMD4, SEC31B, GCC2, IMPG2, IER5, TMEM119, BIRC5, MRPS11, MACROD1, CFP, CDKN1C, TXLNB, LURAP1L, FRMD4B, ZNF837, PRR5, SH3BP2, EMP3, MCOLN1, PET100, NANOS3, CPT1C, MRPL54, HRAS, OTUB1, CITED1, DNAH1, FBXL6, LSM7, HOXA13, EDN1, NPC2, BBS12, GABARAP, RHOG, NDUFB11, ZNF561, COX4I1, RRP36, CDK2AP2, ST20-MTHFS, ARC, KCNB1, NUDT22, PCDH17, HIVEP1, RPL7A, TBCB, MC5R, HLX, PHPT1, COX5B, LGALS4, RPL10, B9D2, PAXX, NUBP2, CHST12, RPUSD1, DSG2, TNS4, MRPL58, ZNF678, CDC34, MRPL12, CD320, TPM2, TOMM5, ZFHX4, PEX16, PUSL1, NDUFA13, MRPL27, PSME1, MT2A, SNRPD2, MRPL55, NDUFAF4, MRPL20, NUDT14, DUSP6, TCAF2, SF3B5, FLYWCH2, DTNA, MPZL2, MZT2A, TLE5, RPL23A, SSNA1, CXXC1, ZNF292, ZNF254, FSD1, PSME2, TTLL7, AGAP9, ZNF43, PTS, LRRC45, WDR18, SLC2A9, FRAT2, RPL36A, ZNF580, RPL24, RHOD, PSMB9, SNU13, PPIH, ATP6V0D1, CFAP97, MTX3, SLC27A5, GNMT, CENPW, ZNF224, CAMK1, GOLGA8O, RAD52, TRIM43, GPR135, SAMD12, ASCL5, ZBTB25, AIP, DNLZ, OVOL1, VAMP8, RPLP0, CST3, TRPA1, CAVIN1, MIB1, ISL2, DIXDC1, RNASEK, RPL27, PGBD5, C5, MRPS15, SPTB, TBCK, FERMT3, AP1M2, ZNF624, PDK1, SDHAF1, BUD23, ZFP62, POLR1H, VIL1, HMCN2, ZNF91, AKT3, GNB1L, CUTA, CEACAM19, HACE1, KGD4, IFT81, COMMD1, POLR2J, RPL26L1, MINDY2, RNASEH2A, SNAI1, TXNL4A, NPM3, GDF1, MTMR4, MTUS1, COL4A3, STUB1, RPL37A, NOC4L, SDR39U1, RDH10, TAF13, ATP5F1E, COL3A1, RASL11A, MSRA, TMEM160, IFT70B, MRPS7, KHNYN, DMAP1, ALG14, RGS16, ARL2, TRMT2A, LSM10, ASPSCR1, MIGA1, EMC8, RPS2, KCNQ4, NEUROD2, THAP7, ATP5MJ, HBQ1, POLR2E, ZNF444, S100P, HSPE1, RNF7, CKAP2L, RHOV, HMMR, PRMT1, CTU2, EMC6, ASGR1, PIN1, RUNDC1, C19orf38, DNAH6, ARL16, SNURF, TK1, UBE2M, SLC25A36, HES1, TP53AIP1, EPM2AIP1, TSLIG1, BAAT, DSC2, ACTR3C, FNIP2, OSGIN1, PRPH, RBX1, ATXN1, NDUFC2, INTS15, ATP1A2, PDZK1IP1, BYSL, RACK1, ERP29, SEMA4B, PCDH10, MIB2, ARID3A, PGF, B3GALT6, MSX1, NTHL1, GYS1, GTPBP6, FOS, FAU, FAM222A, PYM1, ECHS1, BST2, SDSL, EXOSC7, NAXE, NPTX2, EIF4EBP3, GMPR, ENHO, HEXIM1, LMLN, S100A6, FKBPL, F3, ADAM10, DUS1L, YIF1A, CARMIL2, ZNF836, DOCK7, NXT1, COX6A1, IER3, LPP, WDR83, IHH, IFI27L2, ZHX1-C8orf76, COX6B1, ACSM1, GK5, ALG10B, TSPAN4, MPDU1, LDHC, MED19, DGUOK, COA3, FUOM, PLEKHG1, WIPF2, MCM7, RIOK3, CABP7, TTC36, GPR173, EEA1, FRRS1, ADRM1, UROS, DLL4, GCNT1, CCDC18, ARK2C, MLH3, IGF2BP3, SCAPER, NUDT16L1, CRELD2, PGLS, MRPL51, ANKRD2, GZMM, MOB2, TMEM256, H2BC11, SNX33, TMEM205, IPMK, TBC1D10C, SLIRP, EPHX1, CCN2, SLC25A10, GADD45GIP1, AHNAK2, GOLGA8B, GBX2, ZNF680, ATP6V0E2, ATP5MG, PARD6A, GSTO2, AAMDC, BOLA3, ZNF594, SPRY1, IFITM2, C12orf57, SSR4, RGS2, SWI5, KDM4C, TAS2R5, TICAM2, SLC25A39, CNTRL, NDUFC1, CENPS-CORT, ECE2, ZNF37A, ZNF615, THOP1, PMVK, ANLN, TUBB4B, TOMM6, TTBK2, ADISSP, CDKN1A, ZNF546, RPL21, CFAP70, POLI, PRR7, CAPRIN2, PFN1, CLTA, ANKRD54, FAM47E-STBD1, PYGM, TVP23C-CDRT4, PSMD9, MMP25, NR2C2AP, ZNF395, NNMT, RRP9, CCNP, TXNRD2, NENF, BBLN, OST4, DAGLB, PSMA7, RPS24, SAT2, REM2, SPEF1, DUSP23, SPACDR, FMC1-LUC7L2, PDRG1, SPAG7, SLC35A3, AGTRAP, WDR83OS, ABHD18, CDC25A, NDUFS3, NPIPA7, MRTFB, WSB1, NHERF1, YJU2, CCDC124, RPL11, NPFF, ZKSCAN7, EBNA1BP2, TUBB8B, DOK7, KLHDC4, ALDH1L2, H2AJ, H1-2, PNP, CFAP44, ZNF608, RAB8B, KLF7, CD63, TSSC4, GTF2H5, RPS15, NDUFB10, FMC1, UQCR11, ARHGAP9, ZNF114, NUDT12, APOL2, ANKRD36C, NDUFA8, RRP7A, TRMT112, FLAD1, POP5, CD1D, MEA1, GAMT, WDR77, IFI30, LMO7, TMED3, ISG15, EFCAB13, CDK5, ZNF688, COX14, NABP1, SDCBP2, ZNF302, PACSIN3, IFT70A, RPS10, C8orf76, AMH, DYNC2I2, JUND, PLEKHA2, RPL27A, C1orf35, LSM6, PREX2, ZNF827, NDUFA1, HSD17B10, SGTA, TECR, UBA52, IFI6, PLIN2, DYNLT2B, KIF9, STX10, SMC1B, WASHC4, CHCHD6, ZNF605, PARS2, SELPLG, BRD10, PTER, SNRPD1, PRR22, SELENOK, RAC3, CIMIP2A, TMEM161A, NQO2, MRPL47, ZNF716, DLX2, TMEM81, IFI27L1, RCN3, LBHD1, POLR2L, RPS27A, RPL8, RNASEL, TAF10, EGR1, POMP, CNPY3, MMAB, MYG1, SERF1B, TMEM53, ADD3, RPS13, ATG101, C9orf152, BAZ2B, JTB, MIA3, GSDMD, ZNF300, UQCRFS1, CCDC85B, NEBL, IER2, ZNRD2, GARIN4, SRRM3, CIAO3, GPR83, SPG11, AARSD1, S100A16, HSPB1, KAZALD1, DMTF1, PUS1, LENG8, PLPP2, H4C3, NHERF2, TUBA1C, ZNF771, ECSIT, KCNK5, H3-5, DYNLRB1, THAP3, ATP5MK, ZC3HAV1L, CIB1, CCNT2, PIGA, ARL10, PSD3, CERS1, SNRPD3, GRWD1, PRPF31, ANKRD30B, PHB1, CEP295, CPAP, ORMDL2, TXK, MAFA, MYL6B, ALPP, ARHGDIG, ATAD3A, LEPR, NAV1, PTMS, BCAR1, TMEM11, PABPN1, MME, VWCE, CCNG2, ANKHD1-EIF4EBP3, GPR158, DDN, PEX11G, TMEM238, GNB2, SIVA1, ATP5PF, TMC4, TNFSF11, TIMM50, UBL5, JMJD4, SMCO2, DBI, H2AC13, OTOA, ST14, PITX1, TALDO1, CKB, TELO2, CTU1, C19orf25, FAM167B, ZMYND19, DDX39A, SLC39A4, SERTAD1, KRT81, IFT80, POLR1C, GALR2, TCP11L2, TSPAN2, ZC3H10, BNIP3, CAMTA1, MAFB, CHML, NR5A1, B3GNT9, NMRAL1, KIAA1586, TENM1, RPL38, DNAJB14, ASB14, ABHD17A, ACAP3, SEPSECS, RPL26, ID4, TIMM17A, ICAM2, PRSS3, COA6, RPA3, TAF1, RPP25, TMA7, HBA2, RNF25, CYSTM1, DAPK3, ARPC5L, ZNF791, ADIRF, PDF, PLOD2, FEN1, NXF1, RFX3, FAM90A26, CAPNS1, CKS1B, EZH1, BNC2, MANF, IL11, PSMC5, UACA, LAMTOR1, SACK1B, CUEDC2, ANKS3, CCDC9B, SHBG, TPR, CAPG, PAM16, CRIP2, GJD4, GOLGA8H, BCL7C, BEST2, BIRC7, FABP6, RANGRF, RPS20, SSTR2, EXOSC4, PPP1R1B, ZNF525, VCX, TCF15, PHLDA2, CYP3A5, SOD1, ATF4, LENG1, CCND3, RPS6KB2, TEDC2, PRDX1, NME1-NME2, AZU1, DCTN3, COMTD1, DPM2, SLC16A10, TAT, MANBAL, PSG8, ZMAT5, TAC3, DDRGK1, TRIM28, RPS5, DCPS, NAT14, LOC730098, SAMTOR, DLL3, RNF223, ATP5PD, FXYD2, MRPL24, ALMS1, HSPA1B, UQCRB, ITGB6, MAML2, ANKZF1, RPL7, NHP2, GJC2, RPL39L, WDR46, BTN3A1, NR1H4, CLEC11A, DYNC2H1, ESAM, CCDC86, RTL10, MTMR11, BABAM1, ABCA1, ATP6V0E1, ZNF311, EVA1B, TMEM86B, RNASE4, ATP5PO, ELAPOR1, PLXNC1, LRRIQ1, RPS4X, PPIB, ST6GALNAC2, TP53INP1, ZNF441, ZNF813, SNRPF, SNRNP25, TMSB10, IREB2, FAM50A, NFKBIB, SETMAR, COL4A4, GCK, NOP2, HMGN2, TEDC1, RPL10A, KCNJ4, KDM3A, ZNF548, RPS18, NOP56, RP9, TRAF5, RPL41, HIGD2A, CCNE1, ZNF511, TRAPPC1, PCMTD1, GCNA, KRTCAP2, CEBPB, RPGRIP1L, MSRB2, PCDHGB3, TEC, POLD4, NEDD8, RBP7, TAGLN, ITPKA, PLAAT3, SNRPC, ZNF12, POP7, MYSM1, CYC1, MOSPD2, SLC25A33, EFNA3, RAD50, APC2, ROMO1, GPM6B, TTI2, FBXW9, RCE1, SYNGAP1, FAT4, ATOX1, DRAP1, NOP16, NRARP, TFEB, RBM38, FAM13A, LAG3, PFDN2, CCL28, HBA1, BAX, CDC26, TENT5C, ZDBF2, GJA3, ZNF429, OSR2, PTRH1, SPHK1, GPS2, RBMX2, LGALS9, ZNF471, RPS8, TMEM141, HUS1B, PLEKHS1, E2F1, CTXN1, CREB3L2, MSR1, GPR137, MRTO4, MRPL23, NDUFA6, BEST1, DMXL1, PHGDH, PPP1R3B, ZNF503, FSBP, WDR25, ZNF160, SPATC1L, ACD, TMOD1, PTRHD1, MALSU1, MED27, FDXR, MICU3, UROD, OCIAD2, ENO2, SAA1, TP53I13, ABHD12B, GLI2, CNPY2, ASRGL1, COPE, TIMP1, GTF3C6, NME2, TRIP11, DHRS4L2, MRPL2, SLC34A2, WDR4, TRPM2, UBL7, CA11, VPS13A, SWSAP1, ZNHIT2, COX17, CTDNEP1, ANKRD18A, RPS27, RPS11, WFIKKN1, UBALD1, MBD3, OAZ1, MPG, SCAND1, ADAT3, CILP, SLC25A18, KRTAP2-3, OXCT2, MRPL38, TSC22D4, GRAMD2A, H2AZ1, H3C15, ZNF558, BACC1, NPHP3, TSSK3, ZNF780B, TST, ELOB, TIMM17B, EEF2KMT, NHLRC2, CSPG4, PPP4C, G0S2, NSUN5, BATF3, GOLGA8A, JOSD2, MBD5, MRPS26, POLR3H, ZNF382, UBXN11, IFITM10, MGMT, S100A10, S100A14, GPRIN2, FKBP2, RPLP2, SH3BGRL3, HEXIM2, IL1RAPL1, LSM2, INO80C, ATAD3B, MSTO1, WDR88, ADORA2A, ESPNL, BUD31, POLR2F, ATCAY, ATP6V0C, DUSP15, TBCA, NOSIP, DGCR6L, NDUFA12, ZNF593, AOC3, INAFM1, TNNT2, MRPL21, CHMP6, JMJD7-PLA2G4B, RPS26, HAUS6, GSTP1, H2AX, METTL26, PNMA2, FHAD1, TREX2, POF1B, PQBP1, PXMP2, DIAPH2, PEMT, PHF5A, CD79A, SRM, ANAPC15, RPS9, MRPL4, ZBTB41, MAP2K3, OPALIN, TMEM175, DEPP1, PPP1R27, ZNF665, MRM3, PSMD4, FOXD4L1, RPL13, SELENOO, YDJC, NUDT8, EVPL, MTR, ITGA2, HSPA1A, SCARF2, ZNF841, CLMN
Column: CNS-30-e14483-s001.xlsx-OGD_vs_NC-id

Paper: PMC11017417 (part 1 of 3)
